Paper: PMC11496608
Source: Rummagene, which extracts columns of genes from supplementary tables. Genes are given as human symbols even where the study used another organism, and not in the table's order.

Column: plantphenomics.0264.nxml-Table_6-Genotype
Genes (6): ASAH1, BAG6, C6orf47, CLIC1, GPANK1, PRB3
